Paper: PMC11384048
Gene lists read by software from the paper's tables and supplementary files (Rummagene). Names were converted to human gene symbols, whatever the organism studied; row order is not kept.

Column: medi-103-e39538-s001.docx-2-Name; medi-103-e39538-s001.docx-3-Target
Genes (5): TNF, GAPDH, AKT1, SRC, IL6
